Paper: PMC11130735
Gene lists read by software from the paper's tables and supplementary files (Rummagene). Names were converted to human gene symbols, whatever the organism studied; row order is not kept.

Column: mmc1.pdf-1-Unnamed_0; mmc4.pdf-19-Unnamed_0
Genes (8): EMX1, GAPDH, NANOG, ACTB, PAX6, POU5F1, FOXG1, NES

Column: mmc1.pdf-2-Unnamed_0; mmc4.pdf-20-Unnamed_0
Genes (6): POU5F1, FOXG1, PAX6, EMX1, NES, NANOG
